Paper: PMC8740166
Source: Rummagene, which extracts columns of genes from supplementary tables. Genes are given as human symbols even where the study used another organism, and not in the table's order.

Column: main.nxml--Gene_name
Caption: were found to be significantly enriched when the cell culture bioprocessing parameters were changed (**Table 1**)  Significantly enriched HCPs detected in IgG1 samples obtained after altering the bioprocessing conditions (low temp = temperature reduced to 32 °C; low DO = DO level lowered to 20%). Shown in the table are the fold changes when comparing the altered conditions vs. control, as well as the protein concentrations in ng/mg (ng of HCP/mg of mAb). Significance was determined using a t-test with a P-value threshold of 0.05Conc. (ng/mg)APOBEC2ART2BATOH7BLMHC1ORF216CATSPER1CD8ACDK11BDGKZGATAD2BH2BHIST1H1DHUWE1HYOU1KIF21BMAPK8IP1MIER2MTIF2MYBBP1ANUFIP2OLFR2W3OLFR532PGPEP1PLRG1PTBP1RASA3SIAESLC25A5SLC31A1TBC1D20TRAF3VPS18ZBTB5
Genes (29): APOBEC2 ATOH7 BLMH CATSPER1 CD8A CDK11B DGKZ GATAD2B H1-3 H2BC21 HUWE1 HYOU1 KIF21B MAPK8IP1 MIER2 MTIF2 MYBBP1A NUFIP2 PGPEP1 PLRG1 PTBP1 RASA3 SIAE SLC25A5 SLC31A1 TBC1D20 TRAF3 VPS18 ZBTB5
